Paper: PMC9740487
Source: Rummagene, which extracts columns of genes from supplementary tables. Genes are given as human symbols even where the study used another organism, and not in the table's order.

Column: cells-11-03942.pdf-1-Unnamed_0
Genes (12): AP1B1, BICDL1, FARSA, NBEAL2, PFKFB4, RHOT2, CPNE7, CREM, SLC4A11, RIPOR2, NUP188, CC2D1A
